Paper: PMC12382397
Gene lists read by software from the paper's tables and supplementary files (Rummagene). Names were converted to human gene symbols, whatever the organism studied; row order is not kept.

Column: pc3c00080_si_001.pdf-0-Unnamed_0
Genes (16): C6 C12orf57 PSMD1 SUPT20H RPS5 C3 C9 C5 PLAC8 C7 NUCLEOLIN POLR3H C2 TBL1XR1 C4A BBS9
